Paper: PMC11394919
Source: Rummagene, which extracts columns of genes from supplementary tables. Genes are given as human symbols even where the study used another organism, and not in the table's order.

Column: ijms-25-09297.nxml-Table_2-Gene
Genes (36): ATP5F1A, BCL2, CCT7, CDC42, CTSD, FASN, FYN, FZR1, GAK, H6PD, HNRNPK, HSP90AB1, MAN1B1, NCOR2, NOTCH1, POLR2A, PSMA7, PSMC5, PXN, RACK1, RPL11, RPL12, RPL13A, RPL14, RPL3, RPL5, RPS11, RPS20, RPS3, RUVBL1, SCARB1, SKP1, SMG1, SSRP1, TCP1, TP53
